Paper: PMC11306564 (part 1 of 2)
Gene lists read by software from the paper's tables and supplementary files (Rummagene). Names were converted to human gene symbols, whatever the organism studied; row order is not kept.

Column: 41419_2024_6960_MOESM2_ESM.xlsx-Supplementary_Table_3-Unnamed_1
Genes (323): ABCA1, ACOXL, ADAMTS1, ADAMTS6, ADGRL2, AFF2, AFF3, AGBL4, AIF1, ANK2, ANK3, ANKRD33B, ANKS1B, APOBEC3A, APOC1, ARHGAP29, ARL15, ATAD2, ATP1B1, ATRNL1, AUTS2, B3GNT5, B4GALNT3, BCAM, BCAT1, BICC1, BMPR1B, BNC2, C1QA, C1QC, C3, C6orf132, CACHD1, CADPS2, CALCB, CCDC3, CCL3, CCL3L1, CCL4, CCL4L2, CCL5, CCN2, CCSER1, CD14, CD83, CDH1, CDH6, CDK1, CENPF, CFB, CFTR, CHL1, CHODL, CLDN1, CMTM8, COL18A1, COL4A1, COXFA4L3, CPA6, CPXM2, CRYAB, CSF1, CTSL, CTSS, CX3CL1, CXCL1, CXCL13, CXCL14, CXCL8, DAPK1, DCDC2, DEFB1, DIAPH3, DNAH14, DNAH7, DOCK3, DOCK4, DSP, DST, ECT2, EDA, EFNB2, ELF3, ENAH, ENOX1, EPB41L4A, EPCAM, ERBB4, ERRFI1, ESR1, ESRP1, EYA2, FAAH2, FBXL7, FCER1G, FGFR2, FHIP1A, FMN1, FMNL2, FNBP1L, FSCN1, GAREM1, GCNT2, GDA, GIPC2, GLIS3, GNGT1, GNLY, GPNMB, GPR39, GPRC5A, GPX3, GRHL2, GRIP1, H2BC11, H2BC5, HDAC9, HLA-DPA1, HLA-DPB1, HLA-DRB1, HMCN1, HMOX1, HRH1, IFIT1, IFIT2, IFIT3, IGF2BP2, IGF2BP3, IGFBP3, IGFBP7, IKZF2, INPP4B, IQCJ-SCHIP1, ISG15, ITGB8, JCHAIN, KALRN, KANK1, KAZN, KCNMA1, KCNMB2, KCNQ3, KIAA1217, KIF26B, KIF9, KLHL14, KRT17, LAMA3, LAMB3, LAPTM5, LGR4, LGR5, LIMCH1, LNX1, LRIG1, LRMDA, LTBP1, LYZ, MACC1, MACROD2, MAGI1, MAP7, MAPK10, MECOM, MEIS1, MFAP5, MGP, MID1, MMP7, MPPED2, MSLN, MT1E, MT2A, MUC1, MUC16, MUC4, MYH10, MYH14, MYO10, MYO3B, MYRIP, NAALADL2, NALF1, NAV2, NCALD, NCEH1, NCOA7, NEK11, NFIA, NFIB, NHSL1, NMU, NNMT, NPAS3, NTN1, NTN4, NUPR1, NXN, PALLD, PALMD, PARD3, PARD3B, PATJ, PAX8, PBX1, PDE3A, PGCKA1, PI3, PIK3R3, PKHD1L1, PKP4, PLCB1, PLCB4, PLCH1, PLEKHA5, PLEKHG1, PLIN2, PPFIBP1, PPM1H, PPP1R13B, PPP1R9A, PPP2R2B, PREX2, PRICKLE1, PROM1, PRUNE2, PTGDS, PTN, PTPN14, PTPRG, PTPRK, PTPRM, PTX3, RAI14, RALGAPA2, RANBP17, RAPGEF5, RARRES2, RASAL2, RBM47, RBMS3, RBP1, RBPMS, RELN, RGCC, RHEX, RHPN2, RIMKLB, RNASE1, RNF144B, RNF150, ROR2, RSAD2, RXFP1, S100A1, S100A10, S100A2, S100A6, S100A8, SACK1D, SAMD12, SASH1, SDK1, SERPINE1, SGCD, SGPP2, SHANK2, SHISA9, SHROOM3, SLC14A2, SLC16A10, SLC24A3, SLC26A4, SLC40A1, SLC4A4, SLC8A1, SLIT2, SLIT3, SORBS2, SOX5, SOX6, SPP1, SPTBN1, SRGAP1, ST6GAL1, STK33, STOX2, STX18, STXBP6, TACSTD2, TAGLN, TANC1, TGM2, THRB, THSD4, THSD7A, TIMP3, TMEM176A, TMTC1, TNFAIP2, TPSB2, TPX2, TRHDE, TRIM2, TSHZ2, TYMP, TYROBP, UACA, UBE2C, UBE2D2, USP43, USP53, USP54, VCAN, WWC1, WWTR1, YAP1, ZC3H3, ZNF114, ZNF331, ZNF608, ZNF704, ZSCAN31

Column: 41419_2024_6960_MOESM2_ESM.xlsx-Supplementary_Table_5-Unnamed_1
Genes (2311): AAK1, ABCB1, ABCC1, ABCG1, ABHD17A, ABHD17B, ABHD2, ABHD3, ABI1, ABLIM1, ABR, ABTB3, ACAA2, ACADVL, ACAT2, ACOT7, ACP5, ACSL4, ACTB, ACTG1, ACTL6A, ACTN4, ACTR3, ACYP1, ADAM10, ADAM17, ADAM19, ADAR, ADCY3, ADD1, ADD3, ADGRE5, ADK, ADRM1, AFF4, AFG2A, AFTPH, AGFG1, AGO2, AGPAT4, AGTPBP1, AGTRAP, AHI1, AHR, AHSA1, AKAP13, AKAP5, AKNA, AKT3, ALOX5AP, ALYREF, AMD1, ANAPC11, ANAPC15, ANAPC16, ANK3, ANKRD10, ANKRD12, ANKRD28, ANKRD36C, ANKRD44, ANLN, ANP32A, ANP32B, ANP32E, ANTXR2, ANXA1, ANXA2, ANXA5, ANXA7, AOAH, AP1M1, AP2S1, APBA2, APMAP, APOBEC3C, APOBEC3G, APOE, APOLD1, ARAP2, AREG, ARF4, ARF6, ARFGAP3, ARGLU1, ARHGAP11A, ARHGAP11B, ARHGAP15, ARHGAP19, ARHGAP26, ARHGAP35, ARHGAP9, ARHGDIA, ARHGEF1, ARHGEF12, ARID2, ARID4B, ARID5B, ARIH1, ARL15, ARL3, ARL4C, ARL6IP1, ARL6IP4, ARL6IP5, ARL8B, ARPC1B, ARPC2, ARPC5, ARPC5L, ARPP19, ARRDC3, ASAP1, ASF1B, ASH1L, ASPM, ASXL1, ASXL2, ATAD2, ATAD5, ATF3, ATF7IP, ATF7IP2, ATG7, ATM, ATOSA, ATOX1, ATP10A, ATP11B, ATP13A3, ATP1A1, ATP1B3, ATP2B4, ATP5F1A, ATP5F1B, ATP5F1C, ATP5F1D, ATP5IF1, ATP5MC3, ATP5ME, ATP5MF, ATP5MG, ATP5PF, ATP5PO, ATP6V1G1, ATP8A1, ATP8B4, ATXN1, AUH, AURKA, AURKAIP1, AURKB, AUTS2, AZIN1, B4GALT1, BABAM2, BACC1, BACH1, BACH2, BAG3, BANF1, BARD1, BATF, BAZ1A, BAZ1B, BBLN, BBX, BCAS2, BCAS3, BCL11B, BCL2, BCL2L12, BHLHE40, BICDL1, BIN1, BIN2, BIRC3, BIRC5, BLM, BLOC1S1, BMPR2, BOLA3, BRAF, BRCA1, BRCA2, BRD7, BRD8, BRI3BP, BRIP1, BRK1, BST2, BTBD9, BTG1, BTG2, BTG3, BTLA, BUB1, BUB1B, BUB3, C12orf57, C12orf75, C17orf67, C1orf21, C1orf35, C21orf58, C3orf38, C9orf40, CAB39, CACYBP, CALM2, CALM3, CALR, CAMK1D, CAMK2D, CAMK4, CAMKMT, CAPG, CAPZA2, CARD11, CARD16, CARHSP1, CASK, CASP1, CAST, CBFA2T2, CBFB, CBLB, CBR3, CBX1, CBX3, CBX5, CCDC14, CCDC167, CCDC18, CCDC34, CCDC50, CCDC6, CCDC82, CCDC88A, CCDC91, CCL3, CCL3L1, CCL4, CCL4L2, CCL5, CCM2, CCNA2, CCNB1, CCNB2, CCND2, CCND3, CCNE2, CCNF, CCNG2, CCP110, CCR7, CCSER2, CCT4, CCT5, CCT8, CD109, CD2, CD200, CD226, CD247, CD27, CD28, CD2BP2, CD300A, CD38, CD3D, CD3G, CD4, CD40LG, CD44, CD48, CD52, CD53, CD55, CD58, CD59, CD6, CD63, CD69, CD7, CD70, CD74, CD79B, CD81, CD82, CD83, CD84, CD8A, CD8B, CD99, CDC14A, CDC20, CDC25B, CDC25C, CDC27, CDC42EP3, CDC42SE1, CDC42SE2, CDC45, CDC6, CDC7, CDCA2, CDCA3, CDCA4, CDCA5, CDCA8, CDK1, CDK14, CDK17, CDK19, CDK2AP2, CDK4, CDK5RAP2, CDK6, CDKN1B, CDKN2A, CDKN2C, CDKN2D, CDKN3, CDR2, CDT1, CDV3, CDYL, CEACAM21, CEBPB, CEBPD, CEMIP2, CENPA, CENPE, CENPF, CENPH, CENPI, CENPK, CENPL, CENPM, CENPN, CENPO, CENPP, CENPQ, CENPU, CENPW, CENPX, CEP128, CEP135, CEP152, CEP192, CEP295, CEP43, CEP55, CEP57, CEP57L1, CEP85L, CEP97, CERS6, CFL1, CFLAR, CGAS, CHAF1A, CHCHD2, CHD2, CHD9, CHEK1, CHEK2, CHMP5, CHN1, CHORDC1, CHST11, CHST12, CIP2A, CIRBP, CISD2, CIT, CKAP2, CKAP2L, CKAP5, CKS1B, CKS2, CLASP1, CLASP2, CLDND1, CLEC2B, CLEC2D, CLIC1, CLIC3, CLIP1, CLK1, CLNK, CLNS1A, CLSPN, CLTA, CMC1, CMC2, CMIP, CMSS1, CMTM6, CMTM7, CNIH1, CNOT2, CNST, CNTRL, COMMD3, COMMD4, COMMD7, COPA, COPE, COPRS, COQ10B, CORO1A, CORO1B, COTL1, COX17, COX20, COX5A, COX6A1, COX6B1, COX6C, COX7A2, COX7B, COX8A, CPAP, CPEB4, CPM, CRADD, CREB3L2, CREBZF, CRELD2, CREM, CRIP1, CRTAM, CRY1, CRYBG1, CSE1L, CSGALNACT1, CSNK1G3, CSNK2B, CST7, CTBP2, CTCF, CTLA4, CTNNAL1, CTNNB1, CTSB, CTSC, CTSD, CTSL, CTSW, CTSZ, CUL3, CUTA, CUX1, CXCL13, CXCR4, CXCR6, CYB5B, CYBA, CYC1, CYRIA, CYRIB, CYSLTR1, CYTH1, CYTH3, DAPK2, DAPP1, DAZAP1, DBF4, DBI, DCAF7, DCK, DCLRE1C, DCP2, DCTN3, DCXR, DDB2, DDHD1, DDIT3, DDIT4, DDT, DDX11, DDX17, DDX39A, DEDD2, DEK, DENND4A, DEPDC1, DEPDC1B, DESI1, DGKA, DGKD, DGKH, DGKZ, DHFR, DHRS3, DHRS7, DHX15, DIAPH2, DIAPH3, DIP2A, DIP2B, DIPK1A, DLGAP5, DNA2, DNAJA1, DNAJA4, DNAJB1, DNAJB14, DNAJB4, DNAJB6, DNAJC1, DNAJC15, DNAJC8, DNAJC9, DNMT1, DNPH1, DOCK10, DOCK8, DOCK9, DOK2, DPYD, DRAP1, DSCC1, DSN1, DSTN, DTHD1, DTL, DTNB, DTYMK, DUSP1, DUSP10, DUSP16, DUSP2, DUSP4, DUT, DYNC1I2, DYNC2I2, DYNLL1, DYRK1A, DZIP3, E2F3, E2F7, E2F8, EAF2, EBP, ECI1, ECT2, EDF1, EED, EEF1A1, EEF1B2, EEF1G, EEIG1, EEIG2, EFHD2, EGR1, EID1, EIF2AK2, EIF2AK3, EIF2S2, EIF3A, EIF3E, EIF3G, EIF4A2, EIF4A3, EIF4E, EIF5, EIF5A, ELF1, ELF2, ELL2, ELMO1, ELOB, ELOC, ELOVL5, EMB, EMC9, EML4, EMP3, ENO1, ENSA, ENTPD1, EOMES, EPB41, EPB41L2, EPC1, EPS15, EPSTI1, ERC1, ERCC1, ERH, ERI1, ERN1, ERO1B, ESCO2, ESYT2, ETFB, ETS1, ETV6, EVL, EWSR1, EXOSC8, EXT1, EZH2, EZR, F5, FAAH2, FABP5, FAF1, FAM107B, FAM111A, FAM111B, FAM117A, FAM13A, FAM184A, FAM3C, FAM53B, FAM53C, FANCA, FANCB, FANCC, FANCD2, FANCI, FANCL, FANCM, FAS, FASLG, FAU, FBXL17, FBXO11, FBXO33, FBXO34, FBXO5, FBXW7, FCER1G, FCGR3A, FCHSD2, FCMR, FCRL6, FDPS, FEN1, FGFBP2, FGR, FIBP, FIGNL1, FIRRM, FKBP1A, FKBP4, FKBP5, FLNA, FLT3LG, FNBP1, FNDC3B, FNIP1, FOS, FOSB, FOSL2, FOXM1, FOXN3, FOXO1, FOXO3, FOXP1, FOXP3, FRMD4B, FTH1, FTL, FUT8, FXYD5, FYB1, FYN, G2E3, GAB2, GABARAPL1, GABPB1, GADD45A, GADD45B, GADD45G, GALM, GALNT1, GALNT2, GAPDH, GAS7, GATA3, GATAD2A, GATAD2B, GBF1, GBP1, GBP2, GBP3, GBP5, GCH1, GCNT1, GEM, GEN1, GFOD1, GGA2, GGCT, GGH, GGNBP2, GIMAP1, GIMAP4, GIMAP5, GIMAP7, GINS1, GINS2, GINS4, GIPC2, GK, GLCCI1, GLIPR2, GLRX, GLRX5, GLS, GLUD1, GMDS, GMNN, GMPS, GNAI2, GNAQ, GNB2, GNG2, GNG4, GNG5, GNLY, GNPTAB, GOLGA4, GOLGA8B, GOLIM4, GPBP1, GPCPD1, GPD2, GPHN, GPR132, GPR171, GPR174, GPR183, GPR65, GPRIN3, GPSM2, GRAMD1A, GRAMD1B, GRAP2, GRB2, GRK5, GRSF1, GSE1, GSPT1, GSTO1, GSTP1, GTF2A2, GTF2B, GTF3C6, GTPBP1, GTSE1, GUK1, GZMA, GZMB, GZMH, GZMK, GZMM, H1-10, H1-2, H1-3, H1-4, H1-5, H2AC11, H2AC12, H2AC13, H2AC14, H2AC15, H2AC16, H2AC17, H2AC20, H2AC6, H2AC8, H2AX, H2AZ1, H2AZ2, H2BC11, H2BC15, H2BC18, H2BC9, H3-3A, H3-3B, H3C10, H3C12, H3C2, H3C3, H3C4, H3C7, H3C8, H4C3, H4C5, H4C8, HADH, HADHA, HAT1, HAUS1, HAUS8, HAVCR2, HCST, HDGF, HDIP1, HDLBP, HECA, HELB, HELLS, HELZ, HERC1, HERC5, HERPUD2, HIBCH, HIF1A, HINT2, HIP1, HIPK2, HIRIP3, HIVEP1, HIVEP2, HIVEP3, HJURP, HLA-A, HLA-C, HLA-DMA, HLA-DPA1, HLA-DPB1, HLA-DQA1, HLA-DQB1, HLA-DRA, HLA-DRB1, HLA-DRB5, HLA-F, HLTF, HMCES, HMGA1, HMGB1, HMGB2, HMGB3, HMGCS1, HMGN1, HMGN2, HMGN3, HMGXB4, HMMR, HNRNPA0, HNRNPA1, HNRNPA2B1, HNRNPA3, HNRNPAB, HNRNPC, HNRNPD, HNRNPF, HNRNPK, HNRNPLL, HNRNPM, HNRNPR, HNRNPU, HNRNPUL2, HOOK2, HOOK3, HOPX, HOXB2, HP1BP3, HPRT1, HSBP1, HSD17B10, HSH2D, HSP90AA1, HSP90AB1, HSP90B1, HSPA1A, HSPA1B, HSPA4, HSPA6, HSPA8, HSPA9, HSPB1, HSPD1, HSPE1, HSPH1, HTATIP2, ICA1, ICAM3, ICOS, ID2, ID3, IDH2, IDI1, IER2, IER5, IER5L, IFI16, IFI27, IFI27L1, IFI27L2, IFI35, IFI44, IFI44L, IFI6, IFITM1, IFITM2, IFITM3, IFNAR2, IFNG, IFRD1, IFT25, IGF2R, IGFBP7, IGFL2, IGFLR1, IKBIP, IKBKB, IKZF1, IKZF2, IKZF3, IKZF4, IL10RA, IL12RB2, IL18R1, IL1R1, IL21R, IL2RA, IL2RB, IL2RG, IL32, IL6ST, IL7R, ILF2, ILF3, IMMP1L, IMMP2L, IMPDH2, INCENP, INPP4A, INPP4B, INPP5D, INPP5F, INTS6, IPCEF1, IPO9, IQGAP1, IQGAP2, IRF1, IRF2BP2, IRF7, IRF9, ISCU, ISG15, ISG20, ITCH, ITFG1, ITGA1, ITGA4, ITGAE, ITGAX, ITGB1, ITGB1BP1, ITGB2, ITGB3BP, ITM2A, ITM2B, ITM2C, ITPKB, ITPR1, IVNS1ABP, JAK1, JAK3, JAML, JARID2, JAZF1, JMJD1C, JMY, JPT1, JUN, JUNB, JUND, KANSL1, KAT2B, KAT6A, KAT6B, KATNAL1, KATNBL1, KCNQ5, KDM2A, KDM2B, KDM4C, KDM5B, KDM6A, KDM7A, KHDRBS1, KIAA0319L, KIF11, KIF14, KIF15, KIF18A, KIF18B, KIF20B, KIF21A, KIF22, KIF23, KIF2C, KIF4A, KIF5B, KIFC1, KLF12, KLF13, KLF2, KLF6, KLHL2, KLHL24, KLHL5, KLRB1, KLRC1, KLRC2, KLRC3, KLRD1, KLRF1, KLRG1, KLRK1, KMT2A, KMT2C, KMT5A, KNL1, KNSTRN, KNTC1, KPNA2, KPNB1, KRAS, LAG3, LAIR2, LAPTM4B, LAPTM5, LAT2, LAX1, LAYN, LBR, LCP1, LCP2, LDHA, LDHB, LDLR, LDLRAD4, LEF1, LEPROTL1, LGALS1, LGALS8, LHFPL6, LIG1, LIMA1, LIME1, LIMS1, LIN52, LIN54, LITAF, LMAN1, LMNA, LMNB1, LMNB2, LMO4, LMO7, LPCAT3, LPGAT1, LPIN2, LPP, LRBA, LRIF1, LRR1, LRRC8C, LRRC8D, LRRFIP1, LRRFIP2, LSM2, LSM3, LSM4, LSM5, LSM7, LSP1, LTB, LUZP1, LY6E, LY75, LYAR, LYN, LYST, MACROH2A1, MAD2L1, MAD2L2, MAF, MAFF, MAGEH1, MAGOH, MAGOHB, MALT1, MAML2, MAN1A1, MAN1A2, MAN2A1, MANF, MAP2K2, MAP3K1, MAP3K5, MAP3K8, MAP4K3, MAP4K4, MAP4K5, MAPK1, MAPRE2, MAST2, MAST4, MASTL, MAT2A, MATK, MAZ, MBD2, MBD5, MBNL1, MBNL2, MBP, MCF2L2, MCM10, MCM3, MCM4, MCM5, MCM6, MCM7, MCM8, MCOLN2, MCRIP1, MCTP2, MCU, MCUB, MDH1, MDM2, MEA1, MECP2, MED13L, MED29, MEF2A, MELK, METRNL, METTL8, MFHAS1, MGAT4A, MGAT5, MGME1, MIB1, MICAL2, MIDN, MIF, MIS18A, MIS18BP1, MKI67, MKNK2, MLLT3, MMS22L, MNAT1, MND1, MOB4, MORF4L2, MOSMO, MPC1, MPC2, MPG, MPHOSPH9, MPP7, MPZL3, MRPL1, MRPL11, MRPL13, MRPL18, MRPL22, MRPL27, MRPL51, MRPL52, MRPL57, MRPS16, MRPS6, MRTFA, MSH2, MSI2, MSN, MT-CO1, MT-CO2, MT-CO3, MT-ND4L, MT-ND5, MT-ND6, MT1E, MT1X, MT2A, MTCH2, MTHFD1, MTHFD1L, MTHFD2, MTPN, MX1, MX2, MXD1, MXD3, MYADM, MYBL1, MYBL2, MYCBP2, MYDGF, MYL12A, MYL12B, MYL6, MYL6B, MYLIP, MYO1E, MYO1F, MYO5A, MYO7A, MZT1, MZT2A, MZT2B, N4BP1, N4BP2, N4BP2L1, NAA38, NAA50, NAB1, NABP1, NACA, NAMPT, NAP1L1, NAP1L4, NASP, NBL1, NCALD, NCAM1, NCAPD2, NCAPD3, NCAPG, NCAPG2, NCAPH, NCAPH2, NCF1, NCF4, NCK2, NCOA1, NCOA2, NCOA3, NCOA7, NCOR2, NCR1, NDC1, NDC80, NDEL1, NDFIP1, NDFIP2, NDUFA11, NDUFA12, NDUFA13, NDUFA2, NDUFA3, NDUFA6, NDUFA7, NDUFAB1, NDUFAF3, NDUFAF6, NDUFB1, NDUFB10, NDUFB11, NDUFB2, NDUFB3, NDUFB4, NDUFB7, NDUFC2, NDUFS6, NDUFS8, NDUFV2, NECAP2, NEDD9, NEIL3, NEK2, NEK7, NELL2, NEMP1, NENF, NEU1, NFAT5, NFATC2, NFATC2IP, NFE2L2, NFE2L3, NFKB1, NFKBIA, NFKBID, NFKBIZ, NHS, NIBAN1, NICOL1, NKG7, NKRF, NLRP1, NMB, NME1, NME2, NMRK1, NNT, NONO, NOP53, NOP56, NOP58, NOSIP, NPM1, NPTN, NR3C1, NR3C2, NR4A1, NR4A2, NRIP1, NRM, NSD2, NSD3, NT5C3A, NUCB2, NUCKS1, NUCLEOLIN, NUDC, NUDCD2, NUDT1, NUDT21, NUDT4, NUDT5, NUF2, NUFIP2, NUMA1, NUP107, NUP153, NUP210, NUP37, NUP50, NUP98, NUSAP1, NUTF2, OAS1, OASL, OAT, OAZ1, OCIAD2, ODC1, ODF2, OIP5, OOEP, OPTN, ORC6, OSBPL3, OSBPL8, OSTF1, OXNAD1, P2RY10, P2RY8, P4HA1, P4HB, PA2G4, PABPC1, PABPN1, PAFAH1B3, PAG1, PAICS, PAK2, PALM2AKAP2, PAM, PAPOLA, PARK7, PARP1, PARP14, PARP8, PARP9, PARPBP, PATJ, PAXX, PBK, PBRM1, PBX3, PBX4, PBXIP1, PCBD2, PCBP1, PCBP2, PCLAF, PCMT1, PCNA, PCNT, PCNX1, PCNX2, PDAP1, PDCD1, PDCD4, PDCD5, PDE3B, PDE4A, PDE4B, PDE4D, PDE7A, PDE7B, PDGFD, PDIA3, PDIA6, PDS5B, PEAK1, PEBP1, PELI1, PER1, PET100, PFKFB3, PFN1, PGAM1, PGK1, PGM2L1, PGP, PHACTR2, PHF19, PHF21A, PHF6, PHIP, PHKB, PHLDA1, PHLPP1, PHPT1, PHTF2, PHYH, PHYKPL, PICALM, PIF1, PIK3AP1, PIK3CA, PIK3IP1, PIK3R1, PIK3R5, PIM1, PIM2, PIM3, PIN1, PIP4K2A, PITPNC1, PKIA, PKM, PKMYT1, PKP4, PLAAT3, PLAAT4, PLAC8, PLCB1, PLCG2, PLCL1, PLCL2, PLEK, PLEKHA2, PLIN2, PLK1, PLK3, PLK4, PLP2, PLPP1, PLSCR1, PMAIP1, PMF1, PNISR, PNN, PNRC2, POC1A, POLA1, POLA2, POLD3, POLE, POLE2, POLH, POLQ, POLR2A, POLR2H, POLR2J, POLR2K, POLR3K, POMP, POU2F1, POU2F2, PPA1, PPDPF, PPIA, PPIB, PPIH, PPM1B, PPM1G, PPM1K, PPP1CA, PPP1CC, PPP1R10, PPP1R14B, PPP1R15A, PPP1R16B, PPP1R2, PPP2CA, PPP2R2B, PPP2R5A, PPP2R5C, PPP3CA, PPP3CC, PPP3R1, PPP4C, PPP4R2, PRC1, PRDM1, PRDM2, PRDX1, PRDX2, PRDX3, PRDX5, PRDX6, PRELID1, PREX1, PRF1, PRIM1, PRIM2, PRKACB, PRKAR1A, PRKAR2A, PRKCA, PRKCB, PRKCH, PRKD2, PRKD3, PRKDC, PRKX, PRMT2, PRMT9, PRNP, PRPSAP1, PRR11, PRR5L, PRRC2A, PRRG4, PSIP1, PSMA1, PSMA2, PSMA3, PSMA4, PSMA5, PSMA6, PSMA7, PSMB2, PSMB3, PSMB6, PSMB8, PSMB9, PSMC3, PSMD1, PSMD14, PSMD7, PSMD8, PSMD9, PSME2, PSME4, PSMG2, PTBP1, PTGDR, PTGES3, PTK2B, PTMA, PTMS, PTPN1, PTPN11, PTPN12, PTPN13, PTPN22, PTPN4, PTPN6, PTPN7, PTPRA, PTPRC, PTPRE, PTPRJ, PTTG1, PXMP2, PYHIN1, QKI, QTMAN, R3HDM1, RAB10, RAB11A, RAB11FIP1, RAB27A, RAB30, RAB3GAP1, RAB5IF, RAB8A, RAB8B, RABAC1, RABGAP1L, RABGEF1, RABL6, RAC1, RAC2, RACGAP1, RACK1, RAD18, RAD21, RAD51, RAD51AP1, RAD51B, RAD51C, RALA, RALBP1, RALGAPA1, RALY, RAN, RANBP1, RANGAP1, RAP1A, RAP1B, RAP1GDS1, RAP2B, RAPGEF2, RAPGEF6, RASA2, RASA3, RASGEF1B, RASGRP1, RASSF1, RASSF3, RBBP4, RBBP7, RBBP8, RBFOX2, RBL1, RBL2, RBM15, RBM17, RBM3, RBM8A, RBMS1, RBMX, RBPJ, RBX1, RCAN3, RCC2, RCCD1, RDX, REEP5, REL, RELB, RERE, REV3L, REXO2, RFC1, RFC2, RFC3, RFC4, RFTN1, RFWD3, RFX3, RFX7, RGCC, RGS1, RGS2, RHBDD1, RHBDD2, RHEB, RHOA, RHOB, RHOC, RHOG, RHOH, RHOQ, RIGI, RILPL2, RIN3, RIPK1, RIPOR2, RMI1, RNASEH2B, RNASEH2C, RNASET2, RNF115, RNF125, RNF130, RNF138, RNF145, RNF149, RNF19A, RNF213, RNF38, RNPS1, ROMO1, RORA, RPA3, RPL10, RPL10A, RPL11, RPL12, RPL13, RPL13A, RPL14, RPL17, RPL18, RPL18A, RPL19, RPL21, RPL22, RPL23, RPL23A, RPL24, RPL26, RPL26L1, RPL27, RPL27A, RPL28, RPL29, RPL3, RPL30, RPL31, RPL32, RPL34, RPL35, RPL35A, RPL36, RPL36A, RPL36AL, RPL37, RPL37A, RPL38, RPL39, RPL39L, RPL4, RPL41, RPL5, RPL6, RPL7, RPL7A, RPL8, RPL9, RPLP0, RPLP1, RPLP2, RPS10, RPS11, RPS12, RPS13, RPS14, RPS15A, RPS16, RPS17, RPS18, RPS2, RPS20, RPS21, RPS23, RPS24, RPS25, RPS27, RPS27A, RPS27L, RPS28, RPS29, RPS3, RPS3A, RPS4X, RPS5, RPS6, RPS6KA5, RPS7, RPS8, RPS9, RPSA, RRAS2, RRBP1, RRM1, RRM2, RSRC1, RTKN2, RTN3, RTN4, RTRAF, RTTN, RUNX1, RUNX2, RUNX3, RUVBL2, RYBP, S100A10, S100A11, S100A4, S100A6, S100PBP, SAC3D1, SACK1D, SAE1, SAMD1, SAMD3, SAMD9, SAMD9L, SAMHD1, SAMSN1, SAP30, SAR1A, SARAF, SARNP, SASS6, SAT1, SCAND1, SCAPER, SCCPDH, SCLT1, SCMH1, SCML4, SDCBP, SDF2L1, SDF4, SEC11A, SEC11C, SEC14L1, SEC61B, SECISBP2L, SELENOI, SELL, SELPLG, SEM1, SEMA4D, SENP7, SEPHS1, SEPTIN11, SEPTIN2, SEPTIN6, SEPTIN7, SERBP1, SERF2, SERINC5, SERPINB1, SERPINB9, SERPINH1, SERTAD1, SESN1, SESN3, SET, SF3B2, SF3B6, SFMBT1, SFMBT2, SFPQ, SFT2D1, SFXN1, SGMS1, SGO1, SGO2, SGPP1, SGPP2, SH2D1A, SH2D1B, SH2D2A, SH3BGRL, SH3BGRL3, SHCBP1, SHMT2, SIAH2, SIDT1, SIK3, SIPA1L1, SIRPG, SIRT2, SIT1, SIVA1, SKA1, SKA2, SKA3, SKAP1, SKAP2, SKIC8, SKIL, SLA, SLA2, SLAMF1, SLAMF7, SLBP, SLC12A6, SLC15A4, SLC16A1, SLC1A4, SLC20A1, SLC25A3, SLC25A5, SLC27A4, SLC2A3, SLC38A1, SLC38A2, SLC39A10, SLC5A3, SLC7A1, SLC7A5, SLC9A9, SLCO3A1, SLF1, SLFN12L, SMAD3, SMAD7, SMAP2, SMARCA2, SMC1A, SMC2, SMC3, SMC4, SMC5, SMCHD1, SMS, SMURF2, SMYD3, SNAP23, SNRK, SNRNP25, SNRPA1, SNRPB, SNRPC, SNRPD1, SNRPD3, SNRPE, SNRPF, SNRPG, SNTB1, SNX25, SNX5, SNX9, SOCS3, SOD1, SOD2, SON, SORL1, SOS1, SOS2, SP110, SP140, SPAG5, SPAG9, SPATS2, SPATS2L, SPC24, SPC25, SPCS2, SPCS3, SPDL1, SPECC1L, SPIDR, SPOCK2, SPON2, SPTAN1, SPTBN1, SQOR, SQSTM1, SREK1, SRGAP2, SRGAP2B, SRGAP3, SRGN, SRI, SRP14, SRP9, SRPK1, SRPK2, SRRM1, SRSF10, SRSF2, SRSF3, SRSF4, SRSF7, SS18, SSBP2, SSH2, SSNA1, SSR3, SSRP1, ST3GAL3, ST6GAL1, ST8SIA1, STAG1, STAM, STAMBPL1, STARD3NL, STAT1, STAT3, STAT4, STAT5B, STAU2, STIL, STIM1, STING1, STIP1, STK10, STK17A, STK17B, STK3, STK38, STK39, STMN1, STOM, STRBP, STX5, SUB1, SUGP2, SUMO2, SUMO3, SUN2, SUPT16H, SUPT3H, SUSD6, SUV39H2, SUZ12, SYAP1, SYK, SYNE1, SYNE2, SYNGR2, SYNJ2, SYTL2, SYTL3, TAB2, TACC3, TAF15, TAF7, TAGAP, TALDO1, TANK, TAOK3, TAP1, TBC1D10C, TBC1D22A, TBC1D2B, TBC1D4, TBC1D5, TBCD, TBK1, TBL1XR1, TBXAS1, TC2N, TCERG1, TCF12, TCF19, TCF7, TCP1, TDRD3, TECR, TEDC1, TENT4A, TENT4B, TENT5C, TES, TESPA1, TET2, TEX30, TFDP1, TFDP2, TFRC, TGFB1, TGFBR1, TGFBR2, TGFBR3, THADA, THEMIS, THRAP3, TIAM1, TIAM2, TIGIT, TIMM10, TIMP1, TIPARP, TK1, TLE4, TLK1, TLN1, TMEM106C, TMEM107, TMEM123, TMEM131L, TMEM154, TMEM160, TMEM167A, TMEM181, TMEM238, TMIGD2, TMPO, TMSB10, TMSB4X, TNF, TNFAIP3, TNFAIP8, TNFRSF14, TNFRSF18, TNFRSF1B, TNFRSF25, TNFRSF4, TNFRSF9, TNFSF10, TNFSF14, TNFSF8, TNIK, TNIP1, TNIP2, TNIP3, TNRC6B, TOMM5, TOMM7, TOP1, TOP2A, TOP6BL, TOPBP1, TOX, TOX2, TP53INP1, TPGS2, TPI1, TPM3, TPM4, TPP1, TPR, TPRKB, TPST2, TPT1, TPX2, TRA2A, TRA2B, TRAF1, TRAF3, TRAF3IP3, TRAF5, TRAPPC1, TRAPPC10, TRAPPC9, TRAT1, TRERF1, TRIM14, TRIM26, TRIM28, TRIM59, TRIOBP, TRNAU1AP, TROAP, TRPC4AP, TRPS1, TSC22D2, TSC22D3, TSHZ2, TSPAN5, TSPO, TSPYL2, TTC19, TTC39C, TTC7A, TTF1, TTF2, TTK, TTLL5, TTN, TUBA1A, TUBA1B, TUBA1C, TUBA4A, TUBB, TUBB4B, TUBG1, TUBGCP3, TULP4, TXK, TXN, TXNDC11, TXNDC17, TXNIP, TYMP, TYMS, TYROBP, UBA2, UBA52, UBAC2, UBALD2, UBAP1, UBAP2, UBASH3B, UBB, UBC, UBE2A, UBE2B, UBE2C, UBE2F, UBE2H, UBE2I, UBE2K, UBE2L3, UBE2L6, UBE2N, UBE2S, UBE2T, UBE2V1, UBL3, UBR1, UBR2, UBR5, UCP2, UFD1, UGCG, UGP2, UHRF1, UHRF2, UPP1, UQCC2, UQCRB, UQCRH, UQCRQ, USP1, USP12, USP15, USP25, USP3, USP47, USP48, USP53, USPL1, UST, UTRN, UXS1, VAMP5, VAV3, VBP1, VDAC1, VDAC3, VDR, VEZT, VIM, VKORC1L1, VMP1, VOPP1, VPS29, VPS37B, VPS54, VRK1, WDFY2, WDHD1, WDR1, WDR26, WDR62, WDR76, WEE1, WFDC2, WHRN, WSB1, WWOX, WWP1, XAF1, XBP1, XCL1, XCL2, XKR6, XPO1, XPR1, XRCC5, XRCC6, YBX1, YEATS2, YEATS4, YES1, YPEL2, YPEL5, YWHAB, YWHAE, YWHAG, YWHAH, YWHAQ, ZAP70, ZBTB16, ZBTB20, ZBTB35, ZBTB38, ZC3H12C, ZC3H12D, ZC3H7A, ZC3H8, ZC3HAV1, ZCCHC7, ZCRB1, ZDHHC12, ZDHHC20, ZEB1, ZEB2, ZFAND2A, ZFAND3, ZFP36, ZFP36L1, ZFP36L2, ZFP91, ZFYVE28, ZGRF1, ZHX2, ZMYM2, ZNF10, ZNF101, ZNF267, ZNF281, ZNF292, ZNF326, ZNF331, ZNF367, ZNF609, ZNF644, ZNF706, ZNF714, ZNF83, ZNF831, ZNRF1, ZNRF2, ZSWIM6, ZWILCH, ZWINT
